Source: Rummagene, which extracts columns of genes from supplementary tables. Genes are given as human symbols even where the study used another organism, and not in the table's order.

Genes (5): BAG6 C6orf47 CLIC1 GPANK1 PRB3
Column: TPG2-19-e70195-s001.xlsx-Table_S9-Unnamed_19

Paper: PMC12871568
